Gene lists read by software from the paper's tables and supplementary files (Rummagene). Names were converted to human gene symbols, whatever the organism studied; row order is not kept.

Genes (55): CSN1S1 STOM LCN2 SLC28A3 APOE TEKT4 BLTP2 PGLYRP1 LTF ACTB FASN YWHAQ CSN2 CKM SERPINC1 ANXA5 ACSL1 KRT79 ACTG1 KRT6C CSN3 ALB RAB1B PLIN3 KRT2 FGG H2AZ2 SLC34A2 KRT71 PCNT CLU FKBP11 KRT14 LBP UBA52 PIGR OR10G2 OR6S1 LSS KRT10 KRT5 ACTA2 LPL RAB11A MELTF APOA1 MFGE8 KRT1 ACTA1 ABCG2 BTN1A1 ALDOC MB RAB2A MYH7
Column: fnut-08-680683.nxml--Gene_names
Caption: identified in goat mature milk and 248 in bovine mature milk. As shown in **Table 2**  DEMPs in mature milk of goat and bovine (p < 0.05, fold change >2)LPLFKBP11ALDOCOR10G2ABCG2OR6S1FASNMYH7KRT2UBA52CSN1S2H2AFVPLIN3SLC34A2ACSL1MELTFCATHL1ASTOMACTA2BTN1A1LOC101123029ACTBGLYCAM1APOECSN2YWHAQKIAA0100RAB2AANXA5RAB11AKRT14KRT5LSSRAB1BACTG1KRT1KRT6CLCN2FGGPGLYRP1LGBKrt18CKMCSN3LBPKRT79SLC28A3APOA1MBLTFKRT10ALBMFGE8SERPINC1ACTA1KRT71CSN1S1SERPINA3-1TEKT4CLUPCNTSAA3PIGR

Paper: PMC8193056
